Source: Rummagene, which extracts columns of genes from supplementary tables. Genes are given as human symbols even where the study used another organism, and not in the table's order.

Genes (8): CALCOCO2, MT-CO1, BNIP3, PINK1, TOMM40, HIF1A, OPTN, TOMM20
Column: DataSheet1.docx-0-Antigen_specificity

Paper: PMC11422238
